Paper: PMC3383676
Gene lists read by software from the paper's tables and supplementary files (Rummagene). Names were converted to human gene symbols, whatever the organism studied; row order is not kept.

Column: pone.0039621.s007.docx-0-Gene_name
Caption: more than 2 fold under GENK treatment for 1 and 4 hours, respectively. Supplementary **Table S3**  List of genes up-regulated at both 1 and 4 hours treatment with GENK (fold change threshold of 2, adjusted p-value of 0.01).(DOCX)  Click here for additional data file
Genes (17): CCL20, CXCL1, CXCL10, CXCL2, CXCL8, EDN1, EGR1, ELF3, IER3, JUNB, MAP3K8, NFKBIA, PHLDA1, PPP1R15A, RASD1, SGK1, TNFAIP3

Column: pone.0039621.s005.docx-0-Table_S1
Caption: the majority of mRNAs did not change significantly during GENK treatment (<2 fold). Supplementary **Tables S1**  List of genes up-regulated at 1 hr treatment with GENK (fold change threshold of 2, adjusted p-value of 0.01).(DOCX)  Click here for additional data file
Genes (30): ADM, ATF3, BMP2, CCL20, CCN1, CXCL1, CXCL10, CXCL2, CXCL8, DUSP1, EDN1, EGR1, ELF3, FOSB, GDF15, IER3, IRF1, JUN, JUNB, KLF6, MAP3K8, NFKBIA, NFKBIZ, PHLDA1, PPP1R15A, RASD1, SGK1, TNF, TNFAIP3, ZFP36
